Source: Rummagene, which extracts columns of genes from supplementary tables. Genes are given as human symbols even where the study used another organism, and not in the table's order.

Genes (34): OIP5, NEIL3, NUSAP1, KIF20A, FOXM1, CDCA3, EXO1, AURKB, CEP55, NDC80, UBE2T, NCAPH, KIF2C, SGO1, RAD54L, KIF23, CDCA5, TICRR, BUB1, BIRC5, DEPDC1B, RAD51, CDCA8, STIL, PLK1, PRC1, BUB1B, NUF2, ASPM, CENPA, BLM, CENPF, KIF15, GTSE1
Column: 41598_2022_6230_MOESM2_ESM.docx-0-Gene; 41598_2022_6230_MOESM1_ESM.docx-0-Gene
Caption: MammaPrint AUC: 0.748, E2F4 AUC: 0.742, compared to when the Oncotype DX score (AUC: 0.73**1**)  Supplementary Information 2

Paper: PMC8828770
